Paper: PMC8994291
Source: Rummagene, which extracts columns of genes from supplementary tables. Genes are given as human symbols even where the study used another organism, and not in the table's order.

Column: 12943_2022_1572_MOESM2_ESM.xlsx-Sheet1-Unnamed_0
Caption: genes had similar patterns of expression/methylation as DDX58, as presented in the Supplementary Table. S**2**  Additional file 2: Supplementary Table S2. The differentially expressed genes with upregulation of mRNA/methylation after sequencing
Genes (23): B4GALT4 BMP4 BRWD1 CAMK2N1 DUSP5 EGR1 GDF15 HOMER1 ID1 IL17RA JUN LAMC1 NUP50 OASL PPP1R15B RAPGEF6 RIGI RSAD2 SAMD9 TNRC6A TRMT6 UPF3A ZNF561

Column: 12943_2022_1572_MOESM2_ESM.xlsx-Sheet1-mRN-seq
Genes (22): B4GALT4 BMP4 BRWD1 CAMK2N1 DUSP5 EGR1 GDF15 HOMER1 IL17RA JUN LAMC1 NUP50 OASL PPP1R15B RAPGEF6 RIGI RSAD2 SAMD9 TNRC6A TRMT6 UPF3A ZNF561
